Paper: PMC10302540 (part 12 of 19)
Gene lists read by software from the paper's tables and supplementary files (Rummagene). Names were converted to human gene symbols, whatever the organism studied; row order is not kept.

Column: mmc11.xlsx-G2_Positive-Names_of_the_transcripts_with_Gi2_0_01
Caption: Table S11
Genes (1251): ABCA1, ABCC4, ABHD18, ACAP2, ACBD3, ACER2, ACER3, ADAM10, ADAM17, ADAM2, ADAM21, ADAM22, ADAM9, ADAMDEC1, ADAMTS15, ADAMTSL3, ADAT1, ADCY1, ADD2, ADGRF5, ADGRV1, ADNP, AFF1, AFF4, AGO2, AGO4, AKAP10, AKAP11, AKAP5, AKAP9, ALDH6A1, ALG10, ALG10B, ALOX15, ALX4, AMIGO1, AMMECR1, ANAPC1, ANK3, ANKEF1, ANKIB1, ANKRD17, ANKRD26, ANKRD34B, ANKRD36B, ANKRD44, ANKRD50, ANLN, ANOS1, APC, APOOL, AQR, AR, ARFGEF2, ARFGEF3, ARHGAP11A, ARHGAP11B, ARHGAP12, ARHGAP29, ARHGAP32, ARHGAP42, ARHGAP5, ARHGEF12, ARHGEF38, ARID1A, ARID1B, ARL13B, ARL15, ARL5B, ARMC1, ASAH2, ASAH2B, ASCC3, ASH1L, ASPM, ASXL2, ATAD5, ATE1, ATF2, ATF6, ATF7IP, ATL3, ATM, ATP11A, ATP11B, ATP12A, ATP13A3, ATP7A, ATP7B, ATP8A1, ATP8A2, ATP8B1, ATR, ATRX, ATXN1L, ATXN7, AVL9, AVPR1A, B3GALT5, B3GNT6, BACH1, BAG4, BARD1, BAZ2A, BBS10, BBX, BCL9, BCOR, BDP1, BEND3, BEND4, BHLHA15, BICC1, BICD1, BICRAL, BIRC6, BLTP1, BLTP3A, BLTP3B, BMAL2, BMP2K, BMP8B, BMPR2, BOD1L1, BPTF, BRAF, BRCA2, BRIP1, BROX, BRPF3, BRWD3, BTAF1, BTBD8, BTC, BUB1, BUB1B, C1QL3, C5orf24, CACNA1D, CACNA2D1, CADPS, CALCRL, CAMK1D, CARF, CARNMT1, CASP8AP2, CASS4, CASTOR2, CBL, CBX6, CCDC138, CCDC144A, CCDC163, CCDC186, CCDC39, CCN4, CCNB3, CCNE2, CCNI, CCNT1, CCR4, CCR8, CCSER1, CD226, CD274, CD2AP, CD3G, CD84, CDC14C, CDH7, CDK12, CDK8, CDKL5, CDYL2, CECR2, CEMIP2, CENPE, CENPF, CENPI, CEP128, CEP170, CEP350, CEP55, CEP85, CEP85L, CEP97, CERS6, CFAP418, CFAP97, CHAMP1, CHD6, CHD9, CHM, CHML, CHRM3, CIP2A, CKAP2, CKAP2L, CLCN3, CLINT1, CLMP, CLOCK, CLSPN, CMTM1, CMTM4, CNKSR2, CNOT9, CNTN1, CNTN3, CNTN4, COBLL1, COL10A1, COL2A1, COL8A1, CPD, CPEB4, CPLANE1, CR1, CRACR2A, CREBRF, CRISP3, CRYBG3, CSNK2A3, CSRNP3, CTAGE1, CTDSPL2, CTNND2, CTTNBP2NL, CXADR, CXCL9, CXXC4, CXorf38, CYB5R5, CYSLTR1, CYSLTR2, DAAM1, DACH1, DCK, DCUN1D1, DDI2, DDR2, DDX21, DDX60, DENND1B, DENND2C, DENND4A, DENND4C, DENND5B, DEPDC1, DHFR, DHX33, DIAPH2, DIAPH3, DIP2B, DIRAS2, DLGAP5, DLX1, DMXL1, DMXL2, DNAH10, DNAH5, DNAH8, DNAJB14, DNAJC22, DNAJC6, DOC2B, DOCK10, DOCK4, DOCK5, DOCK7, DOCK9, DOK6, DOP1B, DPP8, DPY19L3, DSC2, DSG2, DSP, DTWD2, DYNC2H1, E2F5, E2F7, E2F8, EAF1, EBF2, ECT2, EDEM3, EDIL3, EEA1, EFR3A, EGFR, EHF, EIF2AK2, EIF2AK3, EIF3C, ELAVL2, ELF1, ELK3, ELK4, EML5, EML6, EMSY, ENPP4, ENTPD4, ENTPD5, ENTPD7, EOMES, EP300, EPB41L5, EPC1, EPHA5, EPPK1, ERCC4, ERCC6, ERCC6L2, ERG, ERN1, ESCO2, ESRRG, ETV3, ETV3L, EXO1, EXOC6B, EYA3, F13A1, F2R, F5, FAM111B, FAM114A1, FAM135A, FAM13C, FAM161B, FAM168A, FAM171B, FAM199X, FAM217B, FAT1, FAT4, FER, FGD6, FHIP1A, FICD, FITM2, FLG, FLVCR1, FMN1, FNBP1L, FNDC1, FNDC3B, FNIP2, FOXN2, FOXP2, FRK, FRMD3, FRMPD2, FRRS1, FRRS1L, FRS2, FRYL, FSD1L, FUBP1, G2E3, GALNT10, GALNT3, GALNT5, GALNT7, GAN, GAREM1, GAS2L3, GASK1B, GATC, GCC2, GCNT4, GCSAML, GDA, GDF7, GDPD1, GHR, GK3, GLDC, GLUD2, GMCL1, GMCL2, GNA11, GNRHR, GOLGA4, GOLIM4, GPATCH11, GPATCH2L, GPHRB, GPLD1, GPR141, GPR157, GPR158, GPR174, GPR176, GPR37, GPR63, GPR75, GPRIN3, GREB1L, GREM1, GRIN3A, GRIP1, GRPR, GSK3B, GSR, GSTCD, GTF2A1, GTF2H3, GTF2I, GTF3C3, GTF3C4, GUCY1A1, GUCY1A2, H2AC11, H2AC15, H3C6, HACD2, HACE1, HASPIN, HCAR1, HDAC9, HDX, HEATR1, HEATR5A, HEATR5B, HECTD1, HECTD4, HELB, HELZ, HERC2, HERC3, HIF1A, HIP1, HIPK1, HIPK2, HIPK3, HIVEP1, HLTF, HMBOX1, HMCN1, HMGXB4, HMMR, HOMER1, HOOK1, HOXA13, HOXA6, HRNR, HS3ST3B1, HS6ST3, HSPA13, IDE, IFT56, IGF2R, IGSF9B, IKZF3, IL1RAP, IL1RAPL1, IL5RA, IL6R, IL6ST, IL7R, ILDR2, IMPG1, INCENP, INHBA, INSM1, INTS2, IPMK, IPO7, IQGAP2, IREB2, IRS4, ITGA1, ITGA2, ITGA4, ITGA8, ITGA9, ITGAV, ITGB3, ITPR1, ITPR2, ITPR3, JAG1, JMJD1C, KAT6A, KAT6B, KBTBD4, KBTBD7, KCNA3, KCND3, KCNG3, KCNH8, KCNJ3, KCNN3, KCNQ4, KCTD20, KDM1B, KDM6A, KDM7A, KIAA0408, KIAA0586, KIAA1549, KIAA1958, KIDINS220, KIF13A, KIF14, KIF15, KIF16B, KIF18A, KIF20A, KIF20B, KIF21A, KIF27, KIF2A, KIF4A, KIRREL1, KLF13, KLF7, KLHDC10, KLHL11, KLHL20, KLHL23, KLHL24, KLHL27, KLHL28, KLHL8, KMT2A, KMT2C, KMT2E, KNL1, KPNA5, KRABD2, L2HGDH, LAMA3, LAMC1, LATS1, LAX1, LCOR, LCORL, LDLRAD3, LEPROT, LGR4, LIMS1, LIN52, LMAN1, LMBRD2, LMTK2, LNPEP, LNPK, LONP2, LOX, LPAR3, LPP, LRBA, LRCH3, LRIG2, LRIG3, LRP12, LRRC31, LRRC40, LRRC58, LRRC7, LRRC8B, LRRIQ1, LRRN1, LTN1, MAB21L3, MACF1, MAGI1, MAGI3, MAML2, MAN1A1, MAN1A2, MAN2A1, MANEA, MAP3K13, MAP3K2, MAP3K9, MAP4K3, MAP9, MAPK6, MAPK8, MARS2, MASP2, MAST4, MBLAC2, MBNL3, MCM10, MCM4, MCM8, MCTP1, MCTS2, MDN1, MED1, MED12L, MED13, MED13L, MED14, MED23, MEGF9, MELK, METTL14, MEX3A, MFHAS1, MGA, MGAT5, MIA2, MIA3, MIB1, MICAL2, MIDEAS, MIGA1, MINDY2, MIS18BP1, MKI67, MLXIP, MOB1A, MOGAT2, MOSPD2, MPDZ, MPHOSPH9, MPP7, MPZL3, MRE11, MSI2, MTBP, MTM1, MYCBP2, MYO5A, MYO5C, MYO6, MYO9A, MYRIP, MYSM1, N4BP2, NAALADL2, NACC2, NBEA, NBEAL1, NBN, NBPF10, NBPF14, NBPF15, NBPF3, NBPF9, NCAPG2, NCAPH, NCKAP1, NCKAP5, NCOA2, NCOA3, NCOR1, NCR3LG1, NDC1, NDST4, NDUFS1, NECTIN3, NEDD4, NEIL3, NEK1, NEK2, NEK4, NEK5, NETO2, NEU3, NF1, NFATC2, NFIC, NFXL1, NHLRC2, NHSL2, NIPAL1, NIPAL2, NKAIN1, NLGN4X, NLN, NOMO2, NOP9, NOS1, NOS1AP, NOTCH2, NPAT, NR2C2, NRP1, NSD1, NUP153, NUP155, NUP160, NUSAP1, NWD1, OAS3, OCLN, ONECUT2, OPRK1, OR2A4, OR51E2, OSBPL8, OSMR, OTUD4, OTX1, OXR1, P2RX7, P2RY1, P2RY10, PABPC3, PAFAH1B2, PAK3, PALM2AKAP2, PANK3, PAQR3, PARD3B, PARP8, PATL1, PAX1, PAX5, PBRM1, PCDH17, PCDHA11, PCDHA12, PCDHAC1, PCDHAC2, PCDHB10, PCDHB11, PCDHB3, PCDHB8, PCDHGA1, PCDHGA10, PCDHGA11, PCDHGA12, PCDHGA2, PCDHGA3, PCDHGA4, PCDHGA5, PCDHGA6, PCDHGA7, PCDHGA9, PCDHGB1, PCDHGB2, PCDHGB3, PCDHGB4, PCDHGB5, PCDHGB6, PCDHGB7, PCDHGC4, PCDHGC5, PCLO, PCNX4, PCSK6, PDE10A, PDE3A, PDE3B, PDE8B, PDP2, PDPK1, PDPR, PDZD2, PDZD8, PEX1, PGM3, PHF6, PIAS1, PIEZO2, PIK3C2A, PIK3CA, PIK3CG, PIKFYVE, PJA2, PKD2, PKP2, PLA2R1, PLEKHA7, PLEKHH1, PLEKHM3, PLPPR1, PLPPR4, PLS1, PLXNC1, PM20D2, POFUT4, POLK, POLR1A, POLR3A, POMK, POTEF, POTEH, PPARGC1B, PPAT, PPFIA2, PPIP5K2, PPM1E, PPM1L, PPP2R5E, PPP4R2, PPTC7, PRAME, PREX2, PRKAR2A, PRKDC, PRKG1, PRKG2, PRLR, PROSER3, PROX1, PRR11, PRRC2B, PRRC2C, PRUNE2, PSD3, PTAFR, PTAR1, PTCH1, PTPN13, PTPN14, PTPRC, PTPRG, PTPRT, PUS7L, PXDN, PXK, PYGO1, RAB19, RAB27B, RAB30, RAB3B, RAD50, RAD51AP1, RAD54L2, RALGAPA2, RANBP2, RANBP3L, RAPGEF2, RAPGEF5, RAPGEF6, RASA1, RASA2, RASAL2, RASEF, RASGEF1B, RASSF3, RASSF6, RASSF8, RB1, RBBP4, RBBP5, RBL1, RBL2, RBM12B, RBM27, RBM41, RBM43, RC3H2, RCAN3, RDX, REL, RESF1, REST, REV3L, RFX3, RGP1, RGPD1, RGPD3, RGPD4, RGPD5, RGS17, RGS7BP, RHBDD1, RIF1, RIMS2, RMI1, RNF111, RNF150, RNF168, RNF169, RNF217, RNF24, ROCK1, ROCK2, ROR1, RORB, ROS1, RP2, RPGRIP1L, RPS6KA3, RPS6KA5, RPS6KA6, RRAGC, RREB1, RRM2, RSF1, RSPRY1, RSRC1, RUNX1T1, SACK1G, SACS, SAMD15, SAMD4B, SAMD8, SAMHD1, SASH1, SBF2, SBNO1, SCAF11, SCN7A, SCN8A, SCYL2, SDE2, SEC23IP, SEC24A, SEC24D, SECISBP2L, SEL1L, SERINC5, SERTAD4, SESN3, SETBP1, SETD7, SFMBT2, SGMS2, SGO1, SGO2, SH3RF1, SHANK2, SHISA6, SHPRH, SI, SIGLEC6, SIRPB1, SIRT1, SKIC3, SKIL, SKP2, SLC10A7, SLC12A2, SLC12A6, SLC16A6, SLC16A7, SLC18A2, SLC25A24, SLC25A40, SLC25A46, SLC26A2, SLC2A10, SLC2A13, SLC30A1, SLC30A4, SLC30A6, SLC35A3, SLC35E2B, SLC35F5, SLC38A7, SLC41A2, SLC44A5, SLC4A7, SLC67A2, SLC6A11, SLC9A7, SLCO1B3, SLFN5, SLIT2, SLK, SLX4IP, SMAD5, SMAD9, SMARCA5, SMARCAD1, SMC2, SMC3, SMCR8, SMG1, SNURF, SNX12, SNX13, SNX29, SNX30, SOAT1, SOCS7, SON, SOWAHB, SOX5, SP3, SP4, SPATA13, SPATA6, SPEN, SPIN4, SPOPL, SPTLC2, SPTY2D1, SRFBP1, SRPK2, SSTR1, ST8SIA6, STAG1, STAG2, STARD4, STEAP2, STEAP4, STIL, STOX2, STRN, STT3B, STUM, STXBP4, STXBP5, SUCNR1, SULT1C4, SUZ12, SV2C, SYDE2, SYNE2, SYNE3, SYNJ1, SYNJ2, TAF1, TAF13, TAF1L, TAF2, TAF4B, TANC1, TAOK1, TASOR2, TBC1D32, TBC1D8B, TBCEL, TCAF1, TCF12, TCP11L2, TDO2, TDRD1, TDRD6, TECTA, TET2, TET3, TEX9, TGFBRAP1, THBS1, THEMIS, THSD7A, TIGD4, TJP1, TLCD4, TLR3, TLR6, TLR8, TM9SF2, TMC1, TMED5, TMED7, TMED7-TICAM2, TMEM106B, TMEM150C, TMEM184C, TMEM38B, TMF1, TMOD3, TMPPE, TMTC2, TNFRSF10A, TNFRSF11A, TNFRSF11B, TNFSF15, TNFSF8, TNIK, TNKS2, TNPO3, TNRC6B, TOGARAM1, TOM1L1, TOP1, TOP2A, TOR1AIP2, TOX3, TPH1, TRAPPC8, TRIM33, TRIM44, TRIM56, TRIO, TRIP11, TRPM7, TRRAP, TRUB1, TSC22D2, TSHZ2, TSLIG3B, TSPAN5, TSTD2, TTBK2, TTC17, TTC39B, TTF2, TTK, TTLL7, TUBGCP4, TUT4, TUT7, TXLNG, TXNDC16, TYRP1, UBR1, UBR2, UBR3, UBR5, UBXN4, UBXN7, UCHL5, UEVLD, UFL1, UGCG, UGDH, UHMK1, ULBP3, UNC5C, UNC5D, USF3, USP12, USP32, USP49, USP51, USP53, USP54, USP9Y, UTP14C, UTP20, UTRN, VCAN, VHL, VLDLR, VPS13A, VPS13B, VPS13C, VSTM5, VWA2, VWA8, WASF3, WASHC4, WASHC5, WDFY3, WDHD1, WDPCP, WDR3, WDR31, WDR44, WIPF2, WNK1, WNK3, WNT9A, WRN, WWC2, WWTR1, XPO4, XPOT, XRCC2, XRN1, XYLT1, YIPF6, YTHDC2, YY2, ZBED3, ZBTB10, ZBTB20, ZBTB26, ZBTB37, ZBTB38, ZBTB39, ZBTB41, ZBTB43, ZC3H13, ZC3HAV1L, ZDBF2, ZDHHC20, ZDHHC21, ZFHX4, ZFP69B, ZFP91, ZFX, ZFY, ZKSCAN1, ZKSCAN8, ZMYM1, ZNF107, ZNF121, ZNF124, ZNF217, ZNF221, ZNF236, ZNF268, ZNF28, ZNF281, ZNF284, ZNF292, ZNF347, ZNF354C, ZNF366, ZNF391, ZNF41, ZNF420, ZNF426, ZNF430, ZNF431, ZNF432, ZNF462, ZNF471, ZNF484, ZNF486, ZNF550, ZNF551, ZNF570, ZNF573, ZNF585B, ZNF587, ZNF611, ZNF614, ZNF615, ZNF619, ZNF623, ZNF625, ZNF641, ZNF649, ZNF660, ZNF665, ZNF675, ZNF678, ZNF680, ZNF689, ZNF699, ZNF704, ZNF710, ZNF713, ZNF714, ZNF717, ZNF718, ZNF727, ZNF737, ZNF776, ZNF782, ZNF791, ZNF800, ZNF81, ZNF813, ZNF827, ZNF829, ZNF844, ZNF845, ZNF860, ZNF93, ZRANB3, ZSCAN23, ZXDA

Column: mmc11.xlsx-G3_Negative-Names_of_the_transcripts_with_Gi3_-0_02
Caption: Table S11
Genes (342): ACAP1, ADAM12, ADAMDEC1, ADAMTS14, ADAMTS16, ADAMTS2, AGR3, AIM2, AKR1C3, ALOX15, AMH, ANKRD34B, APOC1, APOC2, APOE, ARHGAP9, ARHGDIG, ASPM, ASPN, ATP12A, AURKB, B3GNT6, B4GALNT4, BARX1, BGN, BIRC5, BLK, BTLA, BUB1, C3, C4A, C5orf46, CARD11, CARMIL2, CBX2, CCDC78, CCL17, CCL18, CCL19, CCL22, CCNA2, CCR4, CCR7, CD163L1, CD19, CD247, CD27, CD300LF, CD37, CD3D, CD40LG, CD5, CD52, CD6, CD72, CD79A, CD80, CDC20, CDC25C, CDC45, CDH7, CDKN3, CELSR3, CENPA, CENPF, CEP55, CERKL, CHI3L1, CHIT1, CKAP2L, CLEC7A, COL10A1, COL11A1, COL11A2, COL1A1, COL8A1, COMP, CP, CPZ, CR2, CRIP1, CRISP3, CRLF1, CST2, CST6, CTHRC1, CTLA4, CXCL10, CXCL13, CXCL14, CXCL9, CXCR3, CXCR5, CYP24A1, DCANP1, DEPDC1B, DIRAS2, DLGAP5, DLX1, DLX2, DOCK10, DPEP1, E2F2, E2F8, EOMES, ESPL1, EXO1, F2RL2, F5, FANCA, FAP, FCER2, FCGR1A, FCGR2B, FCGR3A, FCHO1, FCRL1, FCRL2, FCRL3, FCRL5, FCRLA, FGF14, FNDC1, FOXD1, FOXS1, FPR3, FUT7, GBP5, GDA, GNLY, GREM1, GTSE1, GZMK, HABP2, HAGHL, HAPLN3, HJURP, HK3, HLA-DOB, HMMR, HTR2B, ICOS, IDO1, IER5L, IL11, IL12RB1, IL21R, IL2RA, IL2RG, IL4I1, INHBA, INSM1, IQGAP3, IRF4, IRF8, ITGA11, ITGA4, ITGAL, ITGAX, ITGB7, ITGBL1, ITIH3, ITK, JAK3, JCHAIN, KIF14, KIF15, KIF18B, KIF20A, KIF21B, KIF23, KIF2C, KIF4A, KLHDC7B, KLHL6, KMO, KRT75, KRT80, KRTAP5-1, KYNU, LAMP5, LEFTY2, LGALS2, LILRA6, LILRB4, LRRC31, LRRC4C, LSP1, LTA, LTB, LY9, LY96, LYZ, MAP4K1, MCM10, MEI1, MELK, MEX3A, MKI67, MMP10, MMP11, MMP12, MMP13, MMP9, MND1, MNX1, MS4A1, MS4A14, MSC, MTFR2, MUC1, MYBL2, MYT1, NALCN, NCAPG, NCAPH, NCF1, NEIL3, NEK2, NIBAN3, NICOL1, NKAIN1, NKX2-1, NKX2-2, NOX4, NUF2, NUSAP1, OASL, OIP5, OLR1, ONECUT2, OSM, P2RY10, P2RY6, PARP15, PARVG, PAX1, PDCD1, PDE6G, PDIA2, PIGR, PKMYT1, PLA2G2D, PLAC8, PLCH1, PLK1, PNOC, POLQ, PPFIA2, PRAME, PRG4, PSTPIP1, PTGIR, PTPN22, PTPN7, PTPRR, PTTG1, PYHIN1, RAD54L, RASAL3, RGS16, RNF186, RRM2, RUFY4, RUMY1, RUMY2, RUMY4, SALL4, SAMD3, SASH3, SDS, SELL, SFRP4, SGIP1, SGO1, SH2D1A, SHCBP1, SHISA2, SIGLEC1, SIRPG, SIT1, SKAP1, SLAMF1, SLAMF7, SLAMF8, SLC17A9, SLC22A11, SLC2A6, SLC44A5, SLC5A1, SLC6A20, SLCO1A2, SLCO1B3, SLPI, SNX20, SP140, SPAG5, SPC25, SPIB, SPOCD1, SPP1, STAT4, STMN2, STRA6, SYNGR3, TACC3, TBC1D10C, TCL1A, TDO2, TFEC, THBS2, TIGIT, TMC8, TMEM130, TMEM200A, TMPRSS4, TNFRSF13B, TNFRSF17, TNFRSF18, TNFRSF4, TNFSF12-TNFSF13, TNFSF13B, TOP2A, TPX2, TRAF3IP3, TRAT1, TRIM46, TROAP, TRPM2, UBASH3A, UBD, UBE2C, UGT2B15, UHRF1, VCAN, VPREB3, WDFY4, ZAP70, ZBP1, ZIC2, ZIC5, ZNF831

Column: mmc11.xlsx-G3_Positive-Names_of_the_transcripts_with_Gi3_0_02
Caption: Table S11
Genes (146): ABAT, ABTB3, ACADL, ACER1, ACP3, ACTA1, ACTC1, ADRA1D, AFF3, ALOX15B, ANO4, ANO7, ANPEP, ARG2, ATP1A2, AZGP1, BCAS1, BRINP3, CA14, CACNG1, CACNG4, CALN1, CARTPT, CCBE1, CCDC169, CCK, CD38, CDC42EP5, CEP15, CFC1B, CHRM1, CHRNA2, CKM, CPE, CPNE6, CRIP3, CYP3A5, CYP4F2, DLGAP1, DLGAP2, DPP4, DPYS, EDN3, EPHA5, FAM13C, FAM3B, FEV, GABRG3, GCNT2, GLB1L3, GNMT, GREB1, HCAR1, HGD, HMGCS2, HPSE2, IGSF1, IL31RA, IP6K3, JPH4, KCNH6, KCNJ6, KIAA1210, KLK3, KY, LDHD, LGI3, LIX1, LMAN1L, LPAR3, LSAMP, MAB21L1, MESP1, MME, MSMB, MT1E, MT1F, MT1G, MT1M, MYBPC1, MYH6, NCAPD3, NEFH, NLRP8, NPR3, NPY, NRAP, OR51E2, ORM1, ORM2, P3H2, PAGE4, PAH, PARM1, PDE11A, PEBP4, PHYHD1, PHYHIPL, POTEG, POTEH, POTEM, PRIM2, PRKG2, PROK1, PTN, PTPRN2, RAB27A, RBFOX3, RDH11, RFPL2, RLN1, RLN2, RPE65, SCGB1D2, SEMA4G, SHISA9, SLC15A1, SLC18A2, SLC22A3, SLC26A3, SLC2A5, SLC35F1, SLC38A4, SLC45A3, SLC5A8, SLC7A4, SMOC1, SOHLH2, SPAG6, SRARP, SRD5A2, ST8SIA6, STAC, SV2B, TAFA4, TFF3, TMEFF2, TMEM121B, TMEM132D, TMEM220, TUBA3D, UNC5D, VGLL3, VSIG2, VSTM2A, WIF1

Column: mmc11.xlsx-G4_Negative-Names_of_the_transcripts_with_Gi4_-0_02
Caption: Table S11
Genes (320): ABCC3, ABCC8, ADAM2, ADARB2, ADD2, ADGRF1, AGR3, ALDH1L1, ALDH3A1, ALOX15, AMPD3, ANKRD34B, ANXA8, ANXA8L1, ARHGEF19, ARK2C, ARSH, ASIC2, ATP12A, B3GNT6, BCL11A, BCL2L10, BMP7, BNC1, BNIPL, BPIFB2, BRSK2, C12orf56, C19orf33, C1orf87, CA8, CACNA1B, CACNA1D, CADPS, CALCA, CALML3, CAPN13, CAPNS2, CCNJL, CD177, CDH22, CDH7, CFTR, CGA, CHGA, CHP2, CHRM3, CLCA2, CLCA4, CLDN1, CLSTN2, CNMD, CNTNAP3, COL17A1, COL22A1, COL2A1, COL9A2, CPA6, CPAMD8, CRISP2, CRISP3, CSGALNACT1, CXCL17, CYP24A1, CYP3A5, CYP4B1, CYP4F22, CYP4F8, DACT2, DDC, DEFB1, DLK2, DLX6, DMKN, DSC3, DSG3, DUOX1, DUOX2, DUOXA1, DUOXA2, EDAR, EDARADD, EML6, EN2, EPHA5, EPHA8, ERG, ERN2, EVPLL, F3, F5, FAM110C, FAM3D, FAM81A, FAT2, FBLL1, FCGBP, FGFBP1, FLRT3, FOLR1, FOXD1, FOXD3, FOXI1, FUT3, GABRE, GABRP, GALNT14, GALNT5, GATA3, GCNT3, GDA, GGT1, GGT6, GGTLC1, GGTLC2, GHR, GJB3, GJB4, GJB5, GJB6, GLDC, GP2, GPR39, GPR87, GPRIN2, GPX2, GRIN3A, GRM7, GRP, HLA-DMB, HNF1B, HOXD1, HSD17B13, IHH, IL5RA, INA, INSM1, ISM2, ITGB6, ITLN2, KCNC2, KCNG3, KCNH8, KCNK3, KCNN2, KCNN4, KCNS1, KHDRBS3, KIAA1210, KIF25, KLK10, KLK11, KLRG2, KRT13, KRT14, KRT15, KRT16, KRT17, KRT19, KRT23, KRT4, KRT5, KRT7, LAMB3, LAMC2, LANCL3, LCN2, LRAT, LRRC31, LRRC7, LRRN1, LTF, LY6D, LY6H, MAB21L3, MACROH2A2, MAGED4, MAGED4B, MCOLN3, MDFI, MFSD6L, MGAT5B, MMEL1, MSLN, MSMB, MUC12, MUC15, MUC2, MUC4, MYT1, NCALD, NEFH, NEFL, NINL, NKAIN1, NKX2-1, NKX2-2, NLRP9, NPY, NSG1, NTF4, NXPE4, OGDHL, OLFM4, OR51E1, P2RY1, PABPC1L2A, PABPC1L2B, PAK6, PAX1, PCDH8, PCP4L1, PDE8B, PEX10, PGCKA1, PI3, PIGR, PLA1A, PLA2G2A, PLA2G4D, PLA2G7, PLEKHG4B, PLPP2, PLPP4, PLPPR1, PPP1R1B, PRAME, PRSS16, PRSS21, PSCA, PTK6, RASSF10, REG4, RFPL2, RGS17, RHCG, RIMBP2, RNASE7, S100A14, S100A2, SAA2, SALL3, SAMD13, SCG2, SCGB1A1, SCGB3A1, SCGN, SCNN1B, SCNN1G, SCUBE2, SEMG2, SERPINA11, SERPINB11, SERPINB3, SERPINB5, SH3GL2, SHH, SIX6, SLC14A1, SLC15A1, SLC16A11, SLC16A5, SLC22A16, SLC27A6, SLC34A2, SLC39A2, SLC3A1, SLC44A5, SLC52A1, SLC5A1, SLC60A1, SLC7A4, SLCO1B3, SLPI, SNAP91, SOX2, SP8, SPTSSB, STAC2, SULT4A1, SYT13, SYT8, TAC1, TAFA5, TBX1, TCN1, TDO2, TDRD1, TESC, TF, TFCP2L1, TG, TGM4, TMC1, TMEM178A, TMEM217, TMEM40, TMEM45B, TMEM63C, TMPRSS3, TMPRSS4, TNS4, TP63, TRIM29, TRPV4, ULBP2, UPK1A, VGLL1, VSNL1, VTCN1, VWA2, VWDE, WDR72, WFDC2, WNK2, WNT3A, WT1, XDH, XK, ZNF750

Column: mmc11.xlsx-G4_Positive-Names_of_the_transcripts_with_Gi4_0_02
Caption: Table S11
Genes (162): ABRA, ACTA1, ACTN2, ADH1B, AFF3, ALOX15B, AMPD1, ANKRD1, ANKRD2, ANPEP, APOBEC2, APOC1, APOE, ASB5, ASTN1, BANK1, BMP5, BMPER, C1QTNF9B, C2orf72, CA3, CAMK2A, CASQ1, CAVIN4, CCDC141, CCDC83, CCL18, CD36, CEP15, CETP, CHRNA1, CKM, CNKSR2, COL12A1, COL14A1, COL19A1, COL25A1, COL28A1, COL5A2, CTNNA2, CXCL13, CYP2J2, DDIT4L, DDN, DHRS2, DHRS9, DIO1, ENPEP, EPCIP, EPHA6, EXTL1, FABP5, FAM3B, FNDC1, GATA4, GNG13, GNMT, HAO1, HAPLN1, HHATL, HOXC10, HOXC9, HPGD, HPSE2, HRC, HSPB3, IGFN1, IL31RA, INPP4B, ITGA8, JSRP1, KAZALD1, KCNMB2, KLHL38, KLHL41, LMOD3, LRRC39, LRRTM4, MAB21L1, MAP2, MEOX2, MESP1, MIPEP, MON1B, MOV10L1, MYBPC1, MYBPC2, MYH3, MYH6, MYH7B, MYL11, MYL3, MYLK2, MYLK3, MYO18B, MYOC, MYOM1, MYOM2, MYOM3, MYOT, MYOZ1, MYOZ2, NCAPD3, NPNT, NPR3, NRAP, OTX1, P3H2, P4HA3, PCOLCE2, PI16, PLAC9, PLCL1, PNMA2, PRSS35, RELN, RHOBTB1, RLN1, RLN2, RYR2, SCGB1D2, SCIN, SCN4A, SGCD, SLC26A3, SLC38A4, SLN, SMPX, SMS, SPINK1, SRARP, SRL, ST18, ST8SIA6, STAC3, STAP1, STON2, SYNPO2L, SYT1, TBX4, TCAP, TENM1, TFF3, TMOD4, TNNC1, TNNC2, TNNI1, TNNI2, TNNT3, TRIM54, TRIM63, TSPAN19, TTN, TXLNB, UGT1A3, UNC45B, UNC5A, UTS2B, VGLL3, VSTM2A, XIRP1, ZP1

Column: mmc11.xlsx-G5_Negative-Names_of_the_transcripts_with_Gi5_-0_02
Caption: Table S11
Genes (323): A2ML1, ABCC11, ABO, ACADL, ACER1, ACOXL, ACP3, ACP5, ACSM1, ACY3, ADAMDEC1, ADGRF4, ADGRG5, AFF3, ALB, ALOX15B, AMTN, ANKRD22, ANO7, ANPEP, ANXA8, ANXA8L1, ARX, ATP8B4, AZGP1, B3GNT3, BANK1, BCAS1, BCL2L14, BMP3, BNC1, BNIPL, BPIFB1, BRINP3, C1QTNF9B, CACNG4, CALCA, CALML3, CAPN13, CAPN8, CAPNS2, CCDC141, CCK, CCL18, CCL20, CCR4, CD177, CD207, CD38, CD3G, CEACAM20, CEACAM5, CEACAM6, CEP15, CES3, CFB, CFC1B, CFTR, CHI3L2, CHIT1, CHL1, CHP2, CHRM1, CHRNA2, CHRNA7, CHST9, CLCA2, CLCA4, COL17A1, COL22A1, COXFA4L3, CP, CPA6, CPB1, CPLX3, CPM, CXCL1, CXCL10, CXCL17, CXCL2, CXCL3, CXCL5, CXCL6, CXCL9, CYP24A1, CYP2J2, CYP2W1, CYP3A5, CYP4B1, CYP4F2, CYSLTR1, DEFB1, DHRS9, DKK1, DLK2, DMBT1, DNER, DPYS, DSC3, DSG3, DUOX2, DUOXA1, DUOXA2, ELF5, ERN2, FABP5, FAM3B, FAT2, FBN3, FCRL5, FGFBP1, FLRT3, FMO5, FOXJ1, FOXN1, FUT2, GABRE, GABRP, GBP5, GCNT2, GCNT3, GCSAML, GGT6, GIPR, GJB3, GJB4, GJB5, GLB1L3, GNA15, GNMT, GPR87, GPX2, GRHL3, GSTA1, GZMB, HPGD, HSD17B13, ICOS, IKBKE, IL7R, INAVA, INPP4B, IRF4, ITGB6, ITIH6, JAKMIP1, JCHAIN, KCNH6, KCNJ6, KLK1, KRT13, KRT15, KRT17, KRT23, KRT4, KRT5, KRT6A, KRT6B, KRT7, LAMB3, LAMP3, LCN2, LDLRAD1, LMAN1L, LRG1, LTF, LY6D, LYZ, MAB21L4, MISP, MME, MMP10, MMP12, MMP13, MMP7, MMP9, MPPED2, MSLN, MSMB, MT1G, MT1H, MT1M, MUC13, MUC15, MUC16, MUC4, MUC5B, MYBPC1, MYH15, MYO1H, NAT1, NCAPD3, NCMAP, NEFH, NLRP8, NRG4, NTF4, NXPE4, NXPH4, OLFM4, OR51E2, ORM1, ORM2, OTX1, P3H2, PAH, PAX9, PCDH8, PDE11A, PDZK1IP1, PI3, PIGR, PLA2G10, PLA2G2D, PLA2G4D, PLAC8, PLEKHG7, PLEKHS1, PLIN5, POF1B, POTEG, POTEH, PRIM2, PROC, PROM1, PRSS21, PTPRQ, PTPRZ1, RAB27A, RCAN3, RHCG, RLN1, RLN2, RUFY4, S100A14, S100A2, S100A9, S100P, SAA1, SAA2, SAA4, SACK1E, SALL3, SCGB1A1, SCGB1D2, SCGB3A1, SCIN, SCNN1B, SCNN1G, SDR16C5, SDS, SEMA4G, SERPINA3, SERPINB11, SERPINB3, SERPINB4, SERPINB5, SERPINB7, SFN, SHISA9, SIDT1, SLAMF7, SLC12A3, SLC14A1, SLC22A10, SLC26A4, SLC26A5, SLC34A2, SLC37A2, SLC38A4, SLC45A3, SLC4A4, SLC51A, SLC5A5, SLC5A8, SLC6A11, SLC6A14, SOX21, SPIB, SPINK1, SPON2, SRARP, ST18, SYT16, SYTL5, TENM1, TF, TFF3, TGM4, TMEM132D, TMEM40, TMPRSS13, TMPRSS2, TMPRSS4, TNFAIP2, TNFSF15, TNS4, TP63, TP73, TRIM29, TRIM31, TRPM6, TSPAN19, TTC22, UBD, UGT1A3, UGT1A6, UGT1A9, UNC5A, UNC5D, UPK1A, UPK3A, VGLL3, VNN2, VSIG2, VSNL1, VTCN1, WNT3A, ZAP70, ZBP1, ZC3H12A, ZNF683, ZYG11A

Column: mmc11.xlsx-G5_Positive-Names_of_the_transcripts_with_Gi5_0_02
Caption: Table S11
Genes (128): ABCC8, ACTA1, ACTC1, ACTN2, ADARB2, ADGRF5, ALDH1A1, ALOX15, ANKRD2, ANKRD34B, APOBEC2, ASPNAT, ASTN1, ATRNL1, BCHE, BMP5, BRSK2, CA2, CA3, CA8, CADPS, CAMK2A, CASQ1, CAVIN4, CCN5, CDO1, CGA, CHRM3, CKM, CNTFR, CNTN4, COL2A1, CRISP3, CTNNA2, DCLK1, DLX6, DOK6, DYNC1I1, ELAVL3, EML6, EMX2, EN2, EPCIP, ERG, FBXL2, FHL1, FOXD1, FOXD3, FXYD1, GALNT13, GATA5, GDA, GLDC, GLT1D1, GREM1, HS6ST2, HSPB3, HSPB7, IL17D, ITPR1, KCNG3, KHDRBS3, KLHL41, LDB3, LINGO2, LMO3, LRAT, MEOX2, MLIP, MYH3, MYH6, MYL11, MYL3, MYOC, MYOM1, MYOM3, MYOT, MYOZ1, MYOZ2, MYOZ3, NCAM1, NEFL, NEFM, NKAIN1, NKX2-1, NKX2-2, OGDHL, PAX1, PCDHB10, PI16, PITX2, PKDCC, PLA1A, PLAC9, PNMA2, PNMT, POPDC3, RAB40A, RBM24, RIMS4, SBSPON, SCN2A, SEMG1, SEMG2, SERPINA5, SFRP5, SH3RF3, SHISA3, SLN, SMPX, SMTNL2, SRL, STMN2, SULT4A1, SYNPO2L, TAFA5, TBX4, TCAP, TDRD1, TNNC1, TNNC2, TNNT3, TOX2, TPM2, TRIM54, VTN, WT1, XIRP1

Column: mmc5.xlsx-G1-VE-Names_of_the_transcripts_with_Gi1_-0_01
Caption: Table S5
Genes (596): A2ML1, ABCA12, ABCG4, ABTB3, ACOT7, ACP7, ADAMTSL4, ADGRF4, ADM, AGPAT4, AGTRAP, AHNAK2, AIM2, AJAP1, AKNAD1, AKR1B10, AKR1B15, ALDH3B2, ALOX12B, ALOXE3, ALPP, ALS2CL, AMIGO2, ANGPTL4, ANXA1, ANXA2, ANXA3, ANXA8, ANXA8L1, APOBEC3A, AQP3, AREG, ARHGEF37, ARHGEF4, ARL14, ARL4D, ARSI, ARTN, ASPG, ASPRV1, ATAD3B, B3GNT4, BAIAP2L2, BAK1, BBOX1, BDKRB1, BDKRB2, BNC1, BNIP3, BPIFC, BST2, C10orf67, C19orf33, C1orf116, C1orf74, C20orf141, C6orf132, C6orf141, CA12, CA2, CA9, CALML3, CAPNS2, CARD10, CARD18, CARHSP1, CASP14, CASP4, CATSPERZ, CAV1, CAV2, CBLC, CCN6, CCNA1, CCNP, CDA, CDC20, CDC25B, CDH16, CDH3, CDK5R1, CDKN1A, CDSN, CEACAM19, CERS3, CFAP251, CGB8, CHRNA9, CHST2, CITED4, CLCA2, CLDN17, CLIC3, CLMB, CLTB, CMKLR2, CNFN, CNGB1, COL17A1, COL4A6, COL7A1, CPA4, CRABP2, CRCT1, CRYBG2, CSAG1, CSAG2, CSAG3, CSF2, CSPG4, CST6, CSTA, CSTB, CTSC, CTSV, CWH43, CXCL11, CXCL14, CXCL8, CXCR1, CXorf49B, CYB5R1, CYP26B1, CYP27B1, CYP27C1, CYP4F22, CYSRT1, DCBLD1, DDX60, DDX60L, DEFB103B, DEFB4A, DHRS1, DHRS2, DLX1, DLX2, DLX3, DMKN, DNAAF3, DNAH17, DPF1, DSC1, DSC2, DSC3, DSCAM, DSG1, DSG3, DSP, DUOX1, DUOXA1, DUSP14, DUSP7, ECM1, EFNA3, EFNB1, ELAVL2, ELMO3, EN1, ENDOU, ENKUR, EPGN, EPPK1, EPS8L1, EPSTI1, EREG, EVPL, F12, F2RL1, F3, FABP5, FAM110C, FAM25A, FAM25G, FAM89A, FBLIM1, FBXO2, FERMT1, FEZ1, FFAR2, FGFBP1, FJX1, FLG, FLG2, FLRT3, FOLR3, FOSL1, FSCN1, FST, FSTL3, FXYD5, GALNT6, GAST, GDPD2, GJA1, GJB2, GJB3, GJB4, GJB5, GJB6, GLDC, GNA15, GNAI1, GNRHR, GOLGA6L6, GOLGA7B, GPR153, GPR158, GPR15LG, GPR39, GPR68, GPR78, GPRC5A, GPRIN1, GSDMA, GSDMC, GSDME, GSTP1, H2AC8, H3C4, HAL, HAS3, HBEGF, HEPHL1, HES2, HES5, HKDC1, HMGA2, HMOX2, HOMER3, HOXA1, HOXC11, HOXC13, HOXD10, HOXD11, HRAS, HSD17B1, HTR7, ID1, IFFO2, IFI27, IFI44, IFI6, IFIT1, IFIT3, IFNE, IGF2BP2, IGFBP6, IGFL1, IGFL2, IGFL3, IL11, IL12RB2, IL18, IL1A, IL1B, IL1RN, IL20, IL20RB, IL22RA1, IL24, IL33R, IL36B, IL36G, IL36RN, IL38, IMPDH1, INHBA, IRX4, ISG15, ITGA3, ITGA6, ITGB4, IVL, JUP, KCNJ15, KCNK10, KCNK6, KCNK7, KCTD11, KHDC1L, KIFC3, KLC3, KLK10, KLK11, KLK12, KLK13, KLK14, KLK5, KLK6, KLK7, KLK8, KLK9, KPLCE, KPRP, KRT1, KRT10, KRT14, KRT16, KRT17, KRT2, KRT34, KRT37, KRT5, KRT6A, KRT6B, KRT6C, KRT75, KRT78, KRT79, KRT80, KRT82, KRT9, KRTDAP, LAD1, LAMA3, LAMB3, LAMC2, LCE1F, LCE3A, LCE3D, LCE3E, LDHA, LETM2, LGALS7, LGALS7B, LGALS9B, LGALS9C, LHX1, LIPG, LIPK, LIPN, LPAR3, LTB4R, LTB4R2, LY6D, LY6G6C, LY6K, LYNX1, LYPD3, LYPD5, MAGEA3, MAGEA4, MAGEA6, MALL, MAP7D1, MBOAT2, MDFI, MEAK7, MEFV, MFSD2A, MICAL2, MISP, MMP1, MMP10, MMP13, MMP17, MMP28, MMP3, MNMIP1, MRGPRX3, MROH6, MT1E, MT2A, MUCL1, MXD1, MYO1B, NABP1, NAGS, NCCRP1, NDRG1, NEFL, NELL2, NFE2, NGF, NIPAL4, NLRP10, NOD2, NOX5, NRG1, NSG1, NT5E, OAS1, OAS2, OASL, OCIAD2, OTUB2, OVOL1, P3H2, PAEP, PAQR5, PCDH7, PCDHGC5, PDZK1IP1, PERP, PGAM1, PGF, PGLYRP3, PGLYRP4, PHLDA2, PI3, PIP5KL1, PKMYT1, PKP1, PKP3, PLA2G2F, PLA2G4D, PLA2G4E, PLA2G4F, PLAC1, PLAU, PLCB3, PLEK2, PLEKHG5, PLEKHN1, PLK2, PNLIPRP3, PNP, PNPLA1, POLR3G, POU3F1, PPARD, PPBP, PPIF, PPP1R13L, PPP1R14B, PPP1R14C, PPP2R2C, PPP4R1, PPP4R4, PRNP, PROCR, PSG4, PSORS1C1, PSORS1C2, PTGS1, PTHLH, PTK6, PYGL, RAB38, RAET1E, RAET1G, RAPGEF3, RBP1, RDH12, RDH16, RGS20, RHCG, RHEX, RHOD, RIN1, RNASE10, RNASE7, RNF222, RNF39, RPS6KA4, RPTN, RSAD2, RUNDC3A, S100A10, S100A11, S100A12, S100A14, S100A16, S100A2, S100A3, S100A7, S100A7A, S100A8, S100A9, S100P, SACK1A, SACK1C, SACK1G, SACK1H, SAMD9, SBSN, SCEL, SCNN1D, SDC1, SDCBP2, SDR16C5, SDR9C7, SERINC2, SERPINB1, SERPINB2, SERPINB3, SERPINB4, SERPINB5, SERPINB7, SERPINE1, SFN, SH2D5, SLC10A6, SLC16A1, SLC22A1, SLC27A4, SLC2A1, SLC2A9, SLC38A5, SLC39A2, SLC3A2, SLC44A5, SLC47A2, SLC5A10, SLC6A11, SLC6A14, SLC6A15, SLC6A2, SLC7A11, SLC7A5, SLCO1B3, SLCO4A1, SLPI, SLURP1, SMTN, SNAI2, SOWAHC, SOX15, SPINK6, SPINK7, SPOCD1, SPRR1A, SPRR1B, SPRR2A, SPRR2B, SPRR2D, SPRR2E, SPRR2F, SPRR2G, SPRR4, SPTLC3, SQLE, SQOR, STARD5, STK17A, STON2, SULT2B1, TCHHL1, TENM2, TENT5B, TFAP2A, TFAP2E, TGFA, TGFBI, TGM1, TGM5, TH, THEM5, THSD1, TM4SF19, TMEM154, TMEM184A, TMEM40, TMEM45A, TMEM54, TMEM79, TMEM92, TMPRSS11D, TMPRSS13, TMSB10, TNFRSF12A, TNS4, TOR4A, TP53AIP1, TREM1, TREX2, TRIML1, TRIML2, TRPV3, TSPAN10, TUBA1C, TUBA4A, TUBB2A, TUBB3, TUBB6, TXNDC17, TYMP, UCN2, ULBP2, UPP1, USH1G, VEGFC, VSIG8, VSNL1, WARS1, WFDC12, WFDC5, WNT10A, WNT7A, XDH, YWHAZ, ZAN, ZBED2, ZNF114, ZNF165, ZNF185
